Paper: PMC7897342
Source: Rummagene, which extracts columns of genes from supplementary tables. Genes are given as human symbols even where the study used another organism, and not in the table's order.

Column: dbi200006.nxml--Subgroup
Caption: subgroups based on their amino acid similarity both inside and outside the bZIP domain (**Table 1**)  The localization and function of the ATF/CREB family membersCREBCREMATF1ATF2ATF7CREB5CREB3CREB3L1CREB3L2CREBHCREB4ATF3JDP-2ATF4ATF5ATF6αATF6βB-ATFB-ATF2B-ATF3CREBZF
Genes (8): ATF2 ATF3 ATF4 ATF6 BATF CREB1 CREB3 CREBZF

Column: dbi200006.nxml--Members
Genes (16): ATF1 ATF2 ATF3 ATF4 ATF5 ATF7 BATF CREB1 CREB3 CREB3L1 CREB3L2 CREB3L3 CREB3L4 CREB5 CREBZF CREM
